Gene lists read by software from the paper's tables and supplementary files (Rummagene). Names were converted to human gene symbols, whatever the organism studied; row order is not kept.

Genes (2356): FNDC9, BICD1, LRRFIP2, LRRC4, RNLS, DNAI3, TNNI3K, NBEA, FLVCR2, PSG2, H4C8, PARD3, RSPO2, RYBP, FLT1, SAMD15, E2F7, KCNV1, GKAP1, PCCA, CMKLR2, CORIN, CNTNAP4, MIPEP, TENM2, PDPR, RRAGB, UCP1, MCF2L2, ITGA9, AADAT, GRM8, TMEM156, ANKEF1, ST6GAL1, ZNF510, GNAQ, UBAC2, SLC39A12, LMO2, FHIT, GREM1, STARD9, BTN3A2, SEMA6A, ASXL3, GJA1, PRORP, KAT6B, BRDT, TASP1, ROR1, ZSCAN23, ISM1, CDH2, SGCE, MAP3K13, SETSIP, C9orf72, POU2AF2, CAMKMT, NXPH2, MAGEC3, SLFN12, GRXCR1, TBX15, KLF12, SLC35F1, C9orf152, ZDBF2, EBF1, RLN1, ICOS, MMP7, OR11L1, OR10AG1, CTXN3, CBR3, RHOBTB1, MICU3, SIK3, MDN1, CLCN5, TENM3, SYNE2, FGF13, MN1, ARMC3, ADAM19, PAG1, GABRA1, TRIM44, GBA3, CCDC171, BST1, ERBB4, H4C7, SLC5A7, CBFA2T2, PPDPFL, BEND7, ZNRF3, TNFRSF11B, DNAAF10, DSE, KIZ, ANKS1A, NOXRED1, EPHX4, PAQR9, TMEM74, DCDC2, DLG2, CLTRN, CPLANE1, EXOC1, RTL4, PHF6, GRAP2, CAMK2D, ELK3, PIP4K2A, SMOC1, KRT81, FOXI1, TANC1, TUFT1, OR5AP2, OAS3, FOXG1, TTLL9, BCL2L15, EXT1, SLC1A3, ENPP2, TMEM171, DSG1, GRPR, MAGEC1, FOXN4, ELOVL5, MAF, KATNAL1, BPGM, DRAM1, SSH2, HBD, F5, GPM6A, SLC43A3, MYB, CEP78, LIMCH1, GRAMD1B, PNPLA4, GGTA1, GORAB, TTLL11, DPP10, PICALM, RORA, CD177, NEB, ASIC2, PLPP3, HOXC10, FHIP1A, NAPEPLD, DOCK1, SCG5, CLDN8, SLC35A1, VCX, TBC1D4, DCTN6, HMGA2, MYH10, AUTS2, OR8B12, COL25A1, PRXL2C, PDZD2, MTSS1, XIRP2, UBQLN1, PELI1, CNTN5, MAN2A1, NETO1, GPR19, ROBO4, DOCK8, PPP3CA, IL20RA, KRTAP25-1, CEACAM8, MGLL, SCN3A, KCNJ2, PLXNC1, CRIM1, BAMBI, FSIP1, KIAA0825, MYO3B, DKK2, RBFOX2, ABCA9, DDX60, EPDR1, NPNT, ADAMTS1, SDCCAG8, TRIM32, PAX3, DSG3, GABRR3, FAM229B, STAMBP, RELN, ZBTB44, RARB, PAX5, ROBO1, PIGK, NDFIP1, TAF3, H2BC1, H3C8, ZFP64, ATIC, FBP1, ANKRD31, GPX5, GBP2, WDFY3, MRPL48, EIF3H, AR, GPLD1, WWC2, ESR1, ERAP1, THRB, PEBP4, UGT2B15, SMC2, CDON, PGM1, SVEP1, OR51G2, ALKBH1, OAS1, MYO5A, LRAT, FOXO1, C1QTNF3, RBM24, TFDP2, PHLDB2, AGGF1, PRSS48, MUSK, SLC35D4, KRTAP26-1, PLCB4, TBC1D22B, CMC1, PRKN, FREM2, MCM9, SYN2, PRKCE, MAK, CDK6, ANGPT1, ANK3, ZBTB10, PSG3, CLRN1, LHFPL6, LGI1, SIPA1L1, ABHD12B, TAF4B, STXBP6, FGGY, ATP1B1, WWOX, TRIO, STPG2, FYN, FILIP1L, ZNF215, ZBTB20, PLIN2, SCML1, SLC26A4, FMNL2, PPP2R2B, NF1, TAFA1, MTFR1, STK33, FZD6, KIF3B, OR2M2, ADCY2, PYGL, LRRN1, POLQ, COL4A6, MID1, TM4SF1, TBX18, SPATS2L, MT1A, SELE, MGST2, TRNT1, TNRC6B, ATXN3L, CD5, HOXC13, DPT, MTA3, GCH1, DTHD1, CFAP251, WDR75, APBB2, CEP128, LPAR3, BCAP29, PRELID3A, NT5DC3, TMEM108, SOX30, GRIA4, CHSY3, AP4B1, BRPF3, HDGFL1, RAMAC, NAV1, HAND2, PCDH8, FRMPD4, HNMT, JAKMIP2, WIF1, NFIB, LNX1, IFRD1, DOK6, PAWR, AOAH, MAPK10, LEPR, DISP1, PBX1, ANKFN1, CDH12, SUCLG2, OPRM1, PRKG1, TXNRD3, PPM1L, ZIC4, GABRG2, ANGPTL2, CR1L, HAT1, MATN2, EPB41, FEZF1, SIM1, KLHL38, ANKRD29, LDLRAD4, SLC10A5, B3GNT5, SLC71A2, ANKRD6, OR4D11, HOMER2, PAPPA, GEM, LRP2BP, CYFIP2, PRSS16, SPTLC3, HAUS6, TRIM43, ANGPT2, TACR1, PCOLCE2, TMEM128, YAP1, METTL8, MITF, SPAG1, BATF, KLHL14, MEIS2, TSSK1B, CNKSR3, EDN1, GOLGA4, SLC13A3, HOXD3, TNFAIP3, SVIL, KCTD8, SH3BGRL2, TSC22D1, BTBD8, FSTL1, MRPS28, AKAP7, HTR4, AFG1L, OR5AK2, MPP3, TMEM217, GABRA3, CIMIP6, BCAS3, HBB, OR2AK2, MAPK13, ACYP2, TMTC1, APOL3, LRIG3, PTPRM, TMEM212, CPS1, BANK1, CNTLN, TPD52L1, GHR, ACTG2, DST, SLC25A24, CC2D2B, MKX, GRB14, ABLIM3, STXBP1, BIRC3, CLUL1, PLEKHA7, TRPC4, PKHD1, CHRDL1, ZIC2, TLE4, OR4F15, TMEM237, CFAP20DC, PDCD1LG2, ATP13A4, GARIN4, ABI3BP, SPANXA2, SPTBN2, ZNF277, KCTD1, DCLK2, FRK, HLF, ZBED11, ALMS1, SARM1, CCDC191, NCKAP5, HACE1, KCNJ8, IQCJ-SCHIP1, TRANK1, HIVEP3, POFUT3, LEKR1, IQGAP2, MERTK, CCDC85A, NRXN1, DYTN, ALDOB, C6orf141, SPIRE1, FGF14, MGAT5, IL23R, ARAP2, DAP, CFAP90, PRMT3, ST7, HMSD, SPANXN1, ANKRD44, MAP3K7CL, ITPR1, TLCD4, ZSCAN9, DUSP19, EIF4E, KRTAP27-1, FGF12, SCP2, ABCA13, MT1B, VPS41, NRCAM, P2RX3, ADCYAP1, SYT9, RASGRF2, PRCP, SYT16, HBG1, NYAP2, RNF19A, CNMD, GLUD2, CAVIN4, DET1, ZNF704, JADE3, FBP2, ALB, SPMIP2, OR6T1, ADGRG2, CPVL, OR10A4, ABTB3, NKAIN3, BMPR1B, DENND2C, PDE1A, COL8A1, ANKDD1B, BMP4, TBXAS1, WNT2, MPP7, PRDM6, KCND2, ASB14, PTPRA, SHB, IL1RAP, ATP2C1, MAP4, DOCK9, TTC39C, SAMD8, SIGLEC15, CXADR, SLC25A15, GZMK, DOCK5, MEP1B, CLDN10, RASAL2, CEP83, NEK11, TPD52, SERPINB10, SACK1D, SELP, HABP4, SHROOM4, EPN2, HMGCS2, ESR2, GLIS1, MAMDC2, TJP2, ZIC3, BLNK, ERICH3, RYR2, TTC28, TNC, NOSTRIN, SYPL1, OR5M3, OXER1, C1orf21, TSPAN7, TBC1D19, TEX101, OXCT1, PKP4, MAP3K4, CRHBP, WIPF1, DEFB131A, TMEM132A, MEI4, OR6M1, LAMA1, SMUG1, TNFSF8, GRIP1, SAMD4A, TMEM14B, SLC30A8, NR1D2, ETV5, PGBD2, ACKR1, NOX4, NOL4, TXLNB, TMEM225, ADGB, TRAM2, PIR, OTOL1, TMEM200A, SOS1, COL12A1, SMARCAL1, LPAR1, DSG2, LRRTM4, CAB39L, DNAJC5B, PDLIM1, PLCL1, ALG14, GCNT2, TOMM70, ZNF202, ZKSCAN4, CMSS1, SEMA6D, CASK, KRTAP13-2, PDE11A, MRGPRX1, JAML, EIF4G3, RGPD4, BNC2, KDR, GSPT2, MLH1, ELAPOR1, TEX2, SLC24A2, HSD17B7, LPP, KRTAP24-1, CSRP2, RS1, TLL1, UBE2E2, RALGPS1, WDR59, GSX2, MORC1, MAP3K5, PCDH7, OR51T1, PTPRK, SLC47A1, PAK3, TMEM117, IFT88, DIO2, ABCC5, SV2C, LCP2, IMPACT, SETD4, RBMS1, CCDC150, OPHN1, PLXDC2, DNAJB4, HECW2, SCAPER, AGBL4, GUCY1A2, SLC10A2, B4GALT5, SERTM1, GFRA1, ADAMTS5, UNC13B, ZNRF1, DMRT2, SPATA12, ME3, CDH18, AMMECR1, GSTCD, SOX6, AOPEP, OR2AG2, NUP35, FERMT2, SRGAP1, ABCA1, HEMGN, AFP, COA1, CD109, TIAM1, CCDC178, ZFPM2, POU6F2, ABCC9, ATG10, PRG2, OSBPL6, TSPAN5, HTR1B, ELMO1, ZNF385D, LYPD6B, USH2A, G0S2, PARVB, FMN1, GAREM1, H4C5, CNTN1, OR51A7, KRT28, CBR1, POFUT1, C1QTNF7, GRK3, KRT26, TMEM245, OR8B4, OCSTAMP, TDRD1, CNTN4, RANBP17, CLPB, EEIG2, NSUN6, GULP1, SCAI, HELLS, PBX3, LY75, IMPG2, PRUNE2, KANK1, KDM4C, SLC10A1, FAM114A1, DAB2IP, DDR2, FANCC, FOXO3, DLX6, WDSUB1, PRTFDC1, FOXB2, OR10V1, MRGPRX2, ARMC2, OOSP1, LAMA3, MSANTD3, SIDT1, FHDC1, CRB1, CENPVL2, SPAG16, LNP1, SHQ1, LRMDA, COG6, MYO1B, PRG3, HK2, PPP1R1C, CERKL, UST, GRM7, KRTAP19-2, NLGN1, MREG, MAGED1, SPANXD, SNX3, RSU1, ASCL1, SPDYC, TGFA, PRMT6, YIPF7, ARMC10, MFAP3L, STAC, VCX2, KCNH8, LAMB3, ARHGAP21, PSG5, TRAF3IP2, ARHGEF12, PALLD, DUSP3, WARS2, SPTBN1, EFHC1, MEMO1, ABCB1, KRTAP19-1, PPARG, PDLIM3, USP35, DYM, OR2M5, NR5A2, NIPAL3, CHN2, MELK, CADPS2, KRTAP13-3, KRTAP15-1, NBPF3, SLC12A1, SGCZ, ODAD2, NSUN3, TMEM169, KCNJ15, ASB11, PNMA2, SYTL2, IFT70A, LHFPL2, DMAC1, TMIGD3, NDP, DSC1, MME, RCN1, PRDM5, PRKCA, DAAM1, TNFRSF9, SH3D19, FABP7, TCN1, CPQ, ERGIC2, DEPTOR, IGF1R, HAND1, KRT25, WDHD1, FIGN, CTDSPL, DAZAP2, SMIM8, DZIP1, OR4F6, EGFL6, PEX14, ARHGAP6, ARMCX2, CREB5, CA8, DPYSL3, PSG4, LRP1B, TLK1, IL15, QRFPR, RLN2, CHST6, PWWP3B, STX11, GAB1, GPX6, PLEKHH2, CACNB2, FMO5, TPRKB, PSG1, NSUN7, RCL1, ZNF165, MYBPC1, CDK14, EGF, ARMCX5, TMSB15A, REEP1, RIOX2, FOXA1, ORC5, SH3KBP1, RCAN2, JAZF1, ZIC1, SLC44A3, NAV2, COQ3, TMED8, RCAN3, FARS2, PON3, BLOC1S6, DNAJC6, SPANXA1, CDC14A, STARD13, KCNIP4, ARMCX5-GPRASP2, C5orf22, LRIT3, POF1B, H1-3, FAM168A, CENPVL1, DYNC1I1, PPFIBP1, TBL1XR1, DDAH1, PEAK1, SPICE1, ARHGEF38, CA13, PSD3, FZD7, MMP3, PHLPP1, PLPPR4, GRID2, TMEM232, SPMIP3, CEP120, SMIM2, H2BC9, C1orf162, OR52R1, TXN, PREX2, MSH3, HLX, CD34, FSCB, TLL2, RNF144B, ACACB, ARHGEF26, POU5F1B, DUSP15, CLNK, USP17L7, MYCT1, DNAI1, ESM1, NPAS3, OR2L3, NCOA7, MCTP2, EXPH5, MED12L, LRRTM2, TEC, CCDC110, LGR5, CTSC, SCD, TRERF1, GPAT2, ELP1, DIAPH2, MAPKAP1, FAM110B, DOCK4, FLI1, AAK1, GZMA, RFTN1, VPS13B, ETS1, USP47, RBPMS, RHOH, CEP126, RFPL4B, PCDH9, MAP2K5, DLGAP1, ICA1L, SOX5, EBLN1, SLC15A3, BCL2, IGF2BP2, SFXN1, GPR119, CHD6, AFAP1L1, TMEM14C, LRRC30, TNFSF10, VCX3B, GPD2, CEP85L, GNRH1, CD38, SLC38A11, NECAB1, CSGALNACT1, KLHL3, MMP12, OLA1, FBXO32, XYLT1, PPP1R12B, MAGEA4, DOCK10, OR51F1, EXD2, TRPM3, CFDP1, L3MBTL4, CFAP97D1, CSTF2T, RHBDD1, FCRL3, OR9G4, SLC44A1, SNAP25, GADL1, EDNRB, ZNF407, KLHL6, TNFRSF21, OVCH1, EIF5A2, PAX6, PRKD1, SOD1, EGLN3, ERG28, DDI1, ZNF184, RTN1, SLAMF1, PKD2, STXBP4, CTNNA1, UBLCP1, MLANA, ADAMTSL1, CDH10, RERE, KICS2, JCAD, NHS, LRCH1, TNFAIP8, DNAH8, LDLRAD3, TLCD4-RWDD3, POLR3B, FA2H, OR8U3, OR2L13, NANS, ZNF33B, SMIM43, LDOC1, USP54, PPP6R3, BCL11A, BCAT1, DCC, ASPN, PRKAR2B, CACNA1D, ARHGEF28, MDGA2, ASAP1, BTN2A1, ABRA, CABYR, OR2T8, DPPA4, PATJ, FAM117B, SRPK2, SGMS1, ADGRV1, OGN, LRRC28, MMP16, SAMD5, VIPAS39, ARHGAP10, CCDC39, JAM3, DLC1, OR2L8, MRLN, CHST5, BTN3A1, SERP2, ASTN2, ANKS1B, ARHGAP18, MRPL9, ST8SIA1, MINAR2, IPCEF1, OXNAD1, PELI2, MRPS18A, RHD, CUBN, ABHD5, HMCN1, ALG13, FRZB, SULF1, MYEF2, DENND1A, TMEFF1, NPS, OR2M3, TMEM174, OR5AS1, CFAP47, ENPP5, RIT2, FAM169A, AASS, TENM1, SAXO1, WT1, TBCK, MAOB, ATP11C, HAS2, ETS2, SLC25A26, PIK3C3, EXOC4, DPP4, LOC100533997, SH3RF1, PSG11, INSYN2B, RIN2, VEGFD, GPC6, IL5RA, ASAH2, LRRC55, PLOD2, GBP7, KIF5C, KRTAP23-1, CERS6, SYT1, TMEM163, TMEM231, ENOX2, ADNP, KREMEN1, FRMPD1, ARB2A, SEC63, PSTPIP2, LRBA, HEY1, ARHGAP28, OLIG3, FAM81A, GAD2, ABCC4, STN1, KCNMA1, PLEKHB1, SEC22A, MSRB3, PRDM11, SGIP1, OR6A2, C4orf51, GRM1, HORMAD2, SERPINB2, OR13F1, GRAMD2B, CYP7B1, CARD16, RWDD3, CDC14B, MMP20, CFAP96, CCNF, MAGI1, GABRE, FAM184A, ERN1, MCF2, PTPN11, SELENOP, GPR158, HAAO, MGAT4D, ENDOD1, C6, AGPAT4, GCM2, IL12RB2, CX3CL1, RGS22, PANK1, PIP5K1B, OR13C8, CASP1, ANGPTL5, CDK1, MECOM, MALT1, OR8D4, CFAP276, KIAA0319, NTF3, PON2, FAF1, DAPK1, RARS1, OPALIN, ANKH, DCX, AIG1, GCNT4, RAB3C, SENP1, ZNF462, SPAG6, DMRT3, TET1, SLC16A9, NRXN3, PLPPR5, MAN1C1, GFOD1, ZNF334, SPC25, LRRC4C, COBLL1, PDGFD, PACRGL, CAMK4, MYO10, TADA1, FRMD5, TEX35, TACR3, AFAP1L2, IGSF11, NTAQ1, ANOS1, GARNL3, OR4D6, PLCH1, MPPED2, ZBTB14, HPGD, TAB2, LMO7, WDFY2, ANO5, TRPC6, MCPH1, ARL14, CDKAL1, ALDH1A1, ZDHHC23, TOP6BL, DBX2, MSR1, ERI3, NFIA, PITX2, SSR3, CRIPTO3, FAM187B, CCDC146, VWC2L, UAP1, RIPOR2, STK32A, ONECUT1, TP53INP1, TRPC3, DGKI, RGS3, MOB3C, RAB11FIP1, MAST2, SLC30A4, ITGA2, TARS3, GPR75-ASB3, SLC8A3, EHHADH, CARD18, CFAP92, OR13C2, MT1M, SUMF1, MMAA, DSG4, PRKCQ, STK39, KCNH5, ADGRL3, PLCXD2, CDH8, OR51F2, SSPN, AQP4, RRH, CFAP44, FBN1, CACNA2D1, DCDC1, CYYR1, ATXN1, ADGRL2, DACH2, FATE1, KRT86, DROSHA, SCML2, EXOC6B, CNGB3, CRACD, ST6GALNAC5, APBB1IP, COLEC10, KCNQ5, FGF10, CDH6, C5orf52, RAB6A, TRMT11, EPHA6, RGS17, HTATIP2, FTMT, RUNX1, C8orf34, OTC, VEPH1, SERPINE2, SLC2A2, DGUOK, NR0B1, DTNA, ANXA5, AFF3, GLRB, MLLT10, TRIM62, SLC25A12, MYOZ2, MLIP, NHSL1, GALNT5, ITPR2, DPYD, LIN52, OR5B3, TRIM58, RAB22A, BLID, DAOA, FREM1, CFAP157, PDX1, LRRC1, PARP12, KIF21A, INTS9, BMX, SLFN13, CELF2, SCN3B, ADIPOQ, NRSN1, ALPK2, GPC3, NMU, COX6C, GAP43, PHGDH, PDZRN4, SELL, MSL3, TLR8, KLF8, ZSWIM2, LYPD6, AK4, SLX4IP, NAALADL2, NAT8, EPHA4, CTTNBP2, ACMSD, IL1RAPL2, OR51G1, KIF1B, RBM20, ADAMTS19, MTHFD1L, ITGA6, CARMIL1, SCN8A, SLC6A14, LDB3, EFNB2, POU6F1, RORB, SLFN12L, MCOLN2, TINAG, PDE10A, H2AC1, C1D, OR13C3, TBC1D12, BCL9, PRSS23, HIVEP2, KCNA1, DNAH12, CTNND2, EPG5, KRT7, S100Z, MCOLN3, TFAP2D, MFSD6, PTPRZ1, ID4, SPRED2, ZHX3, SLC8A1, RYR3, NCEH1, DIP2B, PGPEP1L, LMX1A, TMEFF2, TTLL6, CHN1, ADAM28, ST6GAL2, ETV1, AFF2, FBXW8, ASB9, SLC16A12, PGM5, PLCXD3, C15orf40, ENPP3, TMEM252, POLA1, RXFP1, RAPGEF5, MBOAT1, EML1, SOBP, NKX3-2, TAF13, CFAP206, AKAIN1, EHBP1, TLX3, ABCG2, G6PC2, ARHGAP17, ACVR1, KDM7A, CNNM2, ACTL7A, ITGA1, CRADD, PTH2R, ANXA13, SIGLEC5, AGTR1, ACTL7B, SGK1, SYT13, UTRN, BCAS4, VCL, PSG9, FRAS1, SLITRK2, VWF, CENPP, ATP6V1G1, MFHAS1, TRHR, ABL1, VWA2, TMC1, COL4A4, VKORC1L1, FAM3D, CPNE8, FRRS1L, OR2C3, SBF2, PPM1H, AKAP6, ANO6, PHOX2B, NBEAL1, KIT, EMCN, TIPARP, CADM3, ATP1A1, PF4, TMEM161B, OSBPL3, PAPSS2, PRSS1, STC1, H3C7, AFM, DNAH11, OR51S1, GPR149, FNBP1L, GLRA2, ORC3, ST3GAL3, AZIN2, RAD54L2, PPEF1, CNN3, MALRD1, CLVS2, SMARCA1, IL12B, ADORA3, ABCA4, GRIN3A, PSG7, L3MBTL3, BCAR3, ERICH2, LAMA4, OSBPL1A, PRKG2, RALYL, UBASH3B, DPPA2, GJB7, BACH2, NOX3, NINJ2, RPGR, CDC42SE2, CDCA7L, PPP1R3B, ATP8A1, SNTG1, MAML3, ABLIM1, ESRP1, C1QL3, CHST9, SORL1, CCPG1, IL17F, ZNF608, SNX24, MYO3A, ASH1L, PPIC, GNA12, MCUB, MYO5C, FRY, AMOTL1, KRT222, SLC17A1, ZFAND5, PRKCH, THBS1, A2M, OR13C5, APOH, GBP4, KRTAP19-5, ATRNL1, PPBP, GCNT1, AKT3, KCNJ16, GPR101, CLCA2, NLN, ESRRG, HBG2, CHIC2, STK24, ENKUR, EPM2A, CCDC134, OR5M11, STEAP1B, TTBK2, ATP13A5, SLC24A3, HOXC4, RHAG, MPZL3, MBOAT2, LDHAL6B, MAPRE2, C5orf63, OR4D9, ECM2, CLCN4, ANXA4, ZBTB16, DNA2, MAGEC2, PPP1R16B, BCAS2, FGF20, VTI1A, OR4D10, HENMT1, COLGALT2, OR10A5, KRTAP19-3, CXorf66, BTBD9, CEMIP2, HBE1, IL1RAPL1, MB21D2, ERG, CCDC54, ADAM22, PIK3R3, LYZL1, FAM219A, DAPP1, FAM9C, SYBU, EPB41L3, PALM2AKAP2, FHL2, IDO2, SYNE1, CD6, DNAH7, DCHS2, SLC4A10, XRCC5, PEG10, CGN, OR2B6, STXBP5L, VAPB, UVRAG, ITGBL1, NDNF, PTPRD, DUSP11, OSBP, CNBD1, MT2A, HOXB1, CDIN1, ALDH5A1, SLC1A2, SESN1, IDO1, BRD10, DLEU7, BTN3A3, DARS1, SLC39A10, POGLUT3, PPP1R9A, FXYD5, TPK1, PHACTR1, PHLDB3, DUSP16, COLEC12, KLF7, SMAD3, MYOZ1, SLC25A14, FBXL17, GALNT10, TANK, ILDR2, PECR, PTCHD1, CCL17, SMYD3, RPS23, NREP, HOXC12, CCL22, PCDH19, TNFSF15, OR5A1, TIMP4, UGT2B17, WWC1, ATF3, NKAIN2, CXCR4, TRAK1, GXYLT1, STMND1, KIAA2012, CHMP4C, MMP1, PTPN22, SOX3, FAM135A, STAB2, RBM47, BABAM2, SLMAP, TMPO, SCML4, MAP2K6, AFF1, UTS2, RNF125, NEBL, TTC39B, H4C6, SCHIP1, PLGRKT, FRMD4B, ERMP1, ASIC5, SPANXC, OR5B2, PUM3, CADM2, ZFAND1, RAB12, GABRB2, MPDZ, FGD4, NR2E1, SMCO2, UBE3D, ABCB4, ABCC1, LY75-CD302, MID2, ANKS6, CLIC5, CHRM3, NUDT16, PRPS2, SH3BP5, SERPINA7, OR5F1, TAB3, ATM, ASCC3, VSX2, PROM1, ANO2, RUNX1T1, THNSL1, SIL1, NELL1, NBAS, ZP4, MAPRE3, MYPN, IPO11, ENPEP, UCK2, MAGEA10, MYO1E, UNC5C, TRPM6, GUSB, OR5AR1, FOXP1, ARGLU1, AUH, GPRASP2, PLEKHM3, OTOP1, GATA3, PEX5L, CMTM7, MSI2, IL17A, SLC9A7, SNX25, ST6GALNAC3, C11orf65, SPATA16, MYSM1, ANO10, SLC13A2, MTUS1, MT1E, JMJD1C, MEI1, MAML2, ZMAT4, OR2L5, ENO4, IL33, BTLA, SLC26A7, C6orf52, NALF1, CYP39A1, TCF4, GNG12, PARD3B, CCDC148, SEMA3C, PLPP1, PIK3AP1, VGLL4, SLC14A1, DMD, BCL7A, FAM171B, INSYN2A, MAN1A1, SHTN1, ROBO2, SASH1, FGD5, EFCC1, BORCS5, HSD17B12, PRKCB, SMAGP, STX3, PTPN21, PRG4, PDE4B, CTNNAL1, ALG6, CMTM8, PRRX1, LRRC8D, MYOM1, PON1, SH3PXD2A, KITLG, DNM3, NRK, KBTBD3, TMEM47, CD200, RNF121, EFHC2, TRIM43B, CCDC70, IL1R2, HOXD4, PALMD, SSTR1, BNC1, DLX5, CCDC15, TNFRSF19, LAPTM4B, KRTAP19-4, EPB41L2, EYS, MICAL2, RNF20, FAM47B, TGFBR2, PLCB1, ATP7B, CD274, PSAT1, OR6X1, DNTT, RFX4, MKNK1, TAFA4, GRIA3, PFKM, MACROD2, MET, BACH1, TMCC3, NDEL1, FNIP2, CCN2, CFAP95, EPM2AIP1, TMEM170A, H2AC8, CD44, RBMX2, MCTP1, B4GALT6, HS2ST1, HS3ST1, RUNX2, ELAVL4, OR8B8, GYPB, NKX2-6, FGF2, RETREG1, IGSF1, ARID5B, ETNPPL, SLC4A4, CTXN2, ST18, KRT24, GABBR2, FPGT-TNNI3K, JARID2, SLC38A1, AGTR2, NR6A1, PTK2, ARTN, OXR1, FAM13A, LHFPL1, INPP4B, BMPR2, SAMD3, PASD1, CETN1, NRG1, HDDC2, MAGI2, ATP9A, DNAAF4, ARHGEF3, COL14A1, TPH1, HIBCH, TBC1D2B, SMPDL3A, SYNPO2, MED30, CHL1, PAQR8, AHI1, APP, PITPNM2, TMEM200C, PI15, KLHL13, DIAPH3, CRH, KRTAP13-1, SLC9A9, PDIA5, DAPL1, PSG8, REPS2, TDRKH, NIBAN1, RNFT2, FAM181B, TFCP2, PDE4D, ABCA6, ZNF521, ZNF175, DPYSL2, HOXD1, LYSMD2, FOXR2, FN1, ZNF292, MT1F, CA1, OR2M4, HEPN1, ZDHHC2, MEIS1, CDC20B, SLC16A10, AMELX, SORBS2, FCRL2, VNN1, APBA1, SGPP2, FREM3, EPB41L4A, MSANTD3-TMEFF1, FLNB, EDA2R, SPATA7, LRRC69, GIPC2, WDR47, FBN2, YME1L1, PRRG3, GSAP, TAFA2, VWC2, CAMK1G, TM2D1, ARHGEF33, MBOAT4, DIS3L2, DKK3, CR1, GABRA2, MMP10, TNIK, CLDN17, IMPA1, CILK1, CAPN6, KCNMB1, CABCOCO1, PRDX4, HS6ST2, GALNT13, MAP7, GNS, C6orf163, ADRA1B, PIERCE2, DDX53, ENTHD1, PGAP4, SLC25A16, FOXE1, GRPEL2, MRPS11, TMEM167B, GRIA1, CHCHD3, NSMCE2, CREM, ELAPOR2, OR10A2, MAST4, ENOX1, IL1R1, GCSAML, GOLIM4, FKBP14, GPC5, FASTKD3, OR2D3, RAP1GDS1, ILRUN, OR2AG1, GPRASP1, PTPN3, GALNTL6, C14orf39, PHKA2, GLYATL2, NCKAP1, EMP1, EIF2B3, VAX1, APLNR, MAL2, OR5M8, EFNA5, PAH, SCRN1, SPRING1, VAV3, SLC17A4, TMSB4X, KCTD16, VNN2, OR13C4, ADAM23, HDGFL3, OR2W3, CLCA1, ENPP1, HDAC8, C12orf42, CPB1, OR5M9, ZNF692, NR2F2, ROBO3, CCDC81, SP5, CABLES1, CHST11, BTN2A2, HOXC11, LMNTD1, AASDH, CNTN6, OR2L2, PNPLA1, MTX2, FER1L6, ACE2, PLS3, TFAP2B, KL, SND1, SUSD6, PER3, RAB27A, HECTD3, LEF1, MCC, THADA, P3H2, HRK, CD58, WDR19, SMCO4, PCSK5, ABCA8, CDKL5, RAB27B, ARID1B, JAK1, PPP3R2, FLRT2, ARHGAP24, CAP2, NR3C2, CDK15, SH3GL2, PSG6, HCN1, CYRIA, USP17L2, ANXA3, RBMS3, BTN1A1, ADGRF1, RNF150, ZNF474, SYCP2L, FAM234B, GPRASP3, MND1, CHRNA9, FAXC, MYO6, ANK2, SPTLC2, OR9G1, SLAMF6, TRHDE, FAP, NPR3, SCAND3, LRP2, FXN, SETBP1, URB1, BICC1, TOX, CDH17, NELL2, LRIG1, SLIT2, BNIP3L, NEUROD1, LEPROTL1, LYPD3, MYO16, ZNF572, ACACA, RIC8B, CNTN3, NKAPL, DEUP1, EPB41L4B, LINGO2, CDO1, REG4, KIAA0586, BMS1, SCGN, CRISP2, ACTR5, ZNF827, PLS1, ANKRD26, LYRM7, SLC46A1, TLR4, ZKSCAN8, ANKRD46, EYA4, NRP2, KRT27, SORBS1, LRP6, TMEM268, CLEC14A, LTA4H, MBNL2, GSG1, SLC25A52, MSANTD4, AK5, SLCO3A1, TBX22, TMOD2, STIM1, BTC, DNAI4, DMRT1, MRTFB, GPR34, LSAMP, RASSF3, AKAP4, ARHGAP25, MTREX, RAD51B, SNX31, GAB2, GLYATL1, DYNC2LI1, UCHL1, ETV6, SP3, DCP1A, OR4D5, H3C6, RAPGEF1, IFT80, OR2D2, TMEM178A, HEPACAM, GRIK1, PRR15, AAGAB, LIN54, CACHD1, WWTR1, BNIP5, CTNNA3, PACRG, TRIM55, KCNIP1, CNGA2, POM121L2, RGL1, SAMD12, ENTREP1, OR5B17, OR5M1, SNTB1, DPY19L2, ADGRA3, KIF13A, INSL4, TANC2, BMPR1A, E2F3, ARHGAP15, DUSP10, VWA8, XXYLT1, PLAAT1, DCLRE1B, ARHGAP29, UMAD1, CCDC6, DOCK2, ADSS2, BAALC, SOX2, TMTC2, SATB2, CATSPERT, CD84, MMD, OAZ3, GNG2, RPH3A, ACOT11, CXCL5, NFATC2, TEK, GUCY1A1, MAGEB17, CNTNAP2, ZCCHC13, CSNK1G3, ELOVL6, CHD7, NTNG1, SPANXB1, ELP4, TAL2, CDH20, WDR72, KRTAP13-4, SALL4, EVA1C, RFC1, EFEMP1, OR9G9, NEURL1B, MAOA, ASB3, OR5B12, OLFM4, OR5M10, TLR7, ISL1, ADGRG6, ECE1, MLLT3
Column: pone.0173723.s008.xlsx-A_genes_in_dLOCKs-AML_A_CD34__alpha0dot10
Caption: Table A in **S7 Table**  Gene sets.This file contains ten tables labeled A–D.(XLSX)  Click here for additional data file

Genes (1359): ABCB4, LEF1, TFCP2, ASB11, HLF, DPP10, EFEMP1, CHRDL1, STK39, DOCK2, PDE4D, STC1, MED30, CEMIP2, THNSL1, CUBN, ARID5B, TIAM1, MRPS28, GRID2, PON3, LRRC4C, TXN, FAM169A, CXCR4, TMEM174, HNMT, EFNB2, BNC2, CLIC5, VPS13B, ECM2, KLHL13, CLCN4, PRKG1, PCDH7, MND1, MYO3B, ELP4, CAP2, UBASH3B, FAM110B, LTA4H, MELK, FAM114A1, CLEC14A, ETV1, ASCL1, ATP2C1, AUTS2, PCSK5, WWOX, ISL1, IQCJ-SCHIP1, FRMD4B, ZNF704, PRRX1, WWC1, AKAIN1, IFRD1, CLVS2, RAB6A, NLGN1, ATP13A5, SENP1, PLEKHM3, ENPP3, MTSS1, TET1, TMEM108, CCDC171, C9orf152, PTPRD, PBX1, L3MBTL4, MAGI2, HOXC4, SEMA6A, NR2F2, ASCC3, ABCA9, SLC13A3, MAGEC2, CLNK, XIRP2, TOX, SPANXA1, VAV3, PTPRM, COL4A4, ADGRL2, G6PC2, VEGFD, ESR2, C1orf162, TADA1, CDON, ATP6V1G1, BTLA, EIF3H, NAT8, SUCLG2, PHLPP1, SVIL, EYS, CYP7B1, OR10A2, STARD13, PRELID3A, VCX, PEG10, BRDT, EXOC4, NKAIN3, STAC, ILDR2, EBF1, DOCK1, LRIT3, TFAP2B, SPANXD, ABCC9, ACVR1, SYBU, SLC71A2, DSE, TMEM268, HOXB1, GPX6, MTFR1, SIM1, MRGPRX1, THADA, FLNB, CHN2, KIF21A, ACYP2, PICALM, ABL1, OR8U3, AFF2, DARS1, PACRGL, SP5, LRP2, C8orf34, SNX3, SCAND3, PLCL1, WDFY2, CILK1, MKNK1, SCRN1, FPGT-TNNI3K, P3H2, CDH18, THRB, ADGB, H2BC9, GJA1, OAS3, OR6X1, ELK3, KDM4C, AOAH, TAF4B, IL1RAPL2, AQP4, SH3BGRL2, GABRA2, NT5DC3, OR2AG1, ZBTB10, CLRN1, DAPK1, GPD2, JAZF1, GALNTL6, STK32A, BEND7, TMEM74, TNFAIP8, YAP1, SH3RF1, DMAC1, DIP2B, PLCB1, LRRC8D, BCL7A, ADGRV1, ANXA5, SGIP1, SNX25, WDSUB1, CHST9, CHST11, PCDH9, JAM3, CHRM3, LYRM7, FNBP1L, GOLGA4, USH2A, NPS, KICS2, SLC25A16, RUNX1T1, CFAP20DC, PLCXD3, RUNX2, FOXI1, CD34, XXYLT1, CRH, OGN, RHOBTB1, MPZL3, OR5M9, CAMK2D, FILIP1L, ZNF184, GALNT5, NTNG1, CHL1, FRAS1, DAPL1, PPP1R3B, CASK, GPRASP2, TMEM171, GPX5, SELE, INSYN2B, RAB12, WIF1, VCL, CNTN1, SPATA16, RBMX2, GFRA1, NKAIN2, TRAM2, GZMA, MBOAT2, ANK2, ROBO2, CABLES1, ARMCX5-GPRASP2, PLS1, PHKA2, FMN1, TMEM47, TNNI3K, MAMDC2, OR8D4, ADAMTS19, EXOC1, RBMS1, SLC8A1, ZNF165, PAK3, POU6F2, LRRN1, TAFA4, TMEM200C, IL1RAPL1, PPM1L, SLMAP, BCL2, C5orf52, AK5, ADCYAP1, SPANXC, HEPACAM, OR5A1, PARD3, TDRD1, OLFM4, SLC35D4, IL12RB2, TMEM237, BICD1, ABCA6, CTDSPL, OR5M1, GBA3, FRRS1L, MCTP1, FRK, SLC25A52, CDH6, TMEM225, TPK1, SGPP2, RPGR, FGF14, RIN2, AMELX, CXorf66, ESRRG, HMGA2, SOX6, DUSP11, RCN1, IPCEF1, SRGAP1, GPM6A, DMRT2, GRAMD2B, BTN2A1, DLX5, OR6M1, GAP43, UTRN, TM2D1, MBNL2, CLDN17, TCN1, SGCE, MSANTD3, AGPAT4, ISM1, SLC4A10, PRDM5, FGD4, ACMSD, ARHGEF26, ACTG2, AAGAB, RALYL, BCL11A, KCNJ16, SAMD4A, ARID1B, NECAB1, PLCB4, GRM7, PDE1A, VCX3B, OR4D11, TMEFF1, PDE4B, TBC1D12, OR9G4, CHSY3, UGT2B15, VIPAS39, ENKUR, OR10A4, JAML, ZNF608, PFKM, KIT, KCNMA1, CYP39A1, OR5AP2, GSAP, TMEM163, DIAPH3, CNTLN, MAGEB17, SMUG1, CDIN1, MRTFB, VWC2L, FAM13A, WDR19, CDC42SE2, ADAM22, ST6GALNAC5, TNFSF15, MAOB, FAM229B, RAP1GDS1, ASPN, PAWR, STAMBP, RNFT2, ADGRL3, KIAA2012, GOLIM4, EXPH5, ABCB1, GNG12, PON2, CFAP276, CDKL5, APP, DCX, FANCC, NRK, BTN2A2, MAN1C1, H4C7, CTNNA3, IL23R, MAPK10, TCF4, FBP2, SELL, EPB41L4B, VTI1A, ST8SIA1, DSG3, MAGEA4, UMAD1, MMP20, OR5M11, TSPAN5, TSPAN7, RGPD4, KLHL14, SPRING1, TMEM169, SLC35F1, QRFPR, MERTK, AAK1, HTR1B, CNTNAP2, ARGLU1, ANOS1, ASB9, RBMS3, REEP1, BTN1A1, ZIC3, NEB, CDH20, ATP8A1, DTNA, NOXRED1, TASP1, ERAP1, OR13C5, PIGK, SCHIP1, TBX18, CETN1, COL12A1, SLC4A4, LAMA3, MAP2K6, OR5AR1, PRTFDC1, CCDC15, TMEM212, FYN, GLRA2, CDH8, NRG1, ESM1, VPS41, FHIT, CERKL, CMTM7, TGFBR2, FGF13, DOK6, LDHAL6B, CDH2, SERTM1, WWC2, HOXC13, SHB, GRAMD1B, PREX2, H2AC8, PLCXD2, PRSS23, TMSB15A, TRIM55, MAGI1, SMIM2, OR2T8, SETBP1, MSI2, ASAP1, PPEF1, SCN3B, GLYATL1, ADAMTS5, SH3BP5, PAX6, BCAS3, SCN8A, MPDZ, EIF4E, KANK1, DNA2, AGTR1, LRRC1, RIPOR2, ANO5, CDK15, TMEM156, HDGFL1, SLC25A24, FAM47B, MMP12, CIMIP6, DPP4, TSC22D1, NKX2-6, SPRED2, OR2M3, TRIM43, BICC1, EIF2B3, NBAS, CCDC54, PHLDB2, WDR72, PDGFD, MATN2, CCDC81, ABCC1, AGBL4, HELLS, MGST2, C5orf22, ZNF215, CDH10, KAT6B, TENM2, NHS, POU5F1B, SLC25A12, NR3C2, SHTN1, DMD, PAH, ITGA6, CEP78, GREM1, STX3, TEK, ITGA2, ATXN1, MYH10, IGSF11, TRPM3, CEP83, PRUNE2, SORL1, CACNB2, AMOTL1, PPP1R9A, PTCHD1, CFAP251, OPRM1, SPANXA2, ROBO1, OAS1, GFOD1, SYNE1, ELOVL6, ZNF334, SELP, OR5M10, ZSCAN23, IL33, RYR3, OR9G1, DNAH12, MCM9, OR9G9, NR1D2, ELP1, ABLIM1, ZNF202, ARTN, CAPN6, ZHX3, CENPP, CABYR, COLEC12, HAT1, CNTN6, SUMF1, MACROD2, ERG, OR2L3, ARHGEF12, CNGA2, MRPL48, C12orf42, DAZAP2, FER1L6, PRKD1, THBS1, SGMS1, TANC1, SORBS1, SOX30, RGS3, GLUD2, C1orf21, TRPC3, GRIA4, PRDX4, MEIS2, PDZRN4, DNAJC6, SLC15A3, MFAP3L, NAALADL2, RAD51B, BMPR1A, LRRC4, SSTR1, ADORA3, BIRC3, COG6, SNTG1, SMAD3, TNFSF8, AADAT, PDZD2, STIM1, KDR, OR2L13, BORCS5, CTNND2, NLN, OR2L2, OTOP1, OR13C3, OSBP, EPB41L3, DSC1, PELI2, EDN1, LNX1, TAB3, TMC1, LRIG1, GARNL3, LRRC30, HIVEP2, ERICH2, ASB3, DYNC2LI1, PLPPR5, CAMKMT, CFAP90, OR2L8, EEIG2, YIPF7, LAMA1, MAF, SLC26A7, KIF1B, CMTM8, TMIGD3, BMPR1B, TMED8, DIS3L2, SLIT2, ENO4, B4GALT6, ATP1B1, CDC14B, GPAT2, KIF5C, CCDC146, USP35, HABP4, SMIM43, ME3, MED12L, ZBTB14, STX11, OR2B6, LRIG3, ANKS1A, ADCY2, ATP9A, JAKMIP2, DLC1, ASTN2, SEC22A, TRIM43B, BCAR3, ETS2, TACR1, ENPP1, SMCO2, PALM2AKAP2, PLS3, FGF12, MAPRE2, TLCD4, NRSN1, MGLL, PATJ, GABRA3, TNFRSF21, RHD, NSUN3, KATNAL1, EGF, GSTCD, LDB3, PEX5L, ST3GAL3, CNTN5, NRXN1, CXADR, OR4D6, SLC25A26, HS6ST2, ENPP2, EDNRB, ST6GAL2, TMEM178A, FOXP1, HTR4, NOSTRIN, DPY19L2, SLC24A2, COL25A1, ELAPOR1, MAGEC3, FHIP1A, SND1, RAB3C, PTPN11, RWDD3, MYO1B, SERPINA7, DOCK5, PI15, CRIPTO3, MID1, CTTNBP2, PIP5K1B, ETS1, NALF1, CD84, OR11L1, LEKR1, SALL4, PNPLA4, SH3PXD2A, FMNL2, CDH12, NFATC2, DOCK9, MAGEC1, EPHX4, OTC, REPS2, MYCT1, RBPMS, GRM1, MMD, TMEM252, NOL4, SORBS2, ANKEF1, GAREM1, CD5, PRKN, SEMA3C, GABRE, FRY, LRP2BP, TLCD4-RWDD3, ST18, KCNJ8, ZNF572, EPG5, MALRD1, TACR3, PARD3B, FBXW8, BAALC, OR4D5, RGS17, SNTB1, CCDC150, ANK3, MAP3K4, IL12B, CSTF2T, DBX2, RPH3A, ZFPM2, GYPB, NYAP2, DAP, CD44, SLAMF6, ANGPTL5, SAMD15, TAF3, ADNP, SPTLC2, LSAMP, ABCC4, LYPD6B, PRPS2, TJP2, RARB, LAMA4, ASB14, ZNF474, GRIP1, NFIA, FLT1, PAX5, SYNE2, GALNT10, LGR5, SHQ1, TPD52, CDH17, H4C5, EPM2A, OR4D10, EPB41L4A, OR13C2, PASD1, PRRG3, UGT2B17, MMP10, KCNIP4, FBN1, ACE2, CRADD, BTBD8, GEM, RTN1, FIGN, SMC2, KL, SERP2, PHOX2B, SPTBN1, PDIA5, MSH3, CA8, EFHC2, SATB2, ANKFN1, PLAAT1, DNAJC5B, ERICH3, RFC1, ADAM19, CPQ, AKAP7, CA1, NETO1, DAAM1, NHSL1, RSPO2, SPANXB1, C11orf65, MN1, SLC1A2, HOXC11, ACTL7A, KCNIP1, BCAS4, DUSP10, FAM81A, SPATS2L, ROBO4, OR13F1, CARMIL1, OR6A2, KIF13A, LMO7, ADRA1B, MICU3, PDE11A, MAGEA10, SASH1, OR2M4, TEX2, MMAA, LHFPL6, PLEKHH2, ELMO1, ADAMTS1, TTC39B, SV2C, ARMCX5, PRKG2, MCTP2, RFTN1, JMJD1C, GNAQ, OXNAD1, HRK, FREM2, ACTL7B, ZNF385D, POGLUT3, MAP3K5, ROR1, SLC25A14, EYA4, ADGRG6, B3GNT5, CD200, FXN, LINGO2, DENND1A, LIMCH1, ATP11C, TMEM245, SCG5, CDC20B, OR10V1, PTPRK, ITGBL1, ENTREP1, SAMD3, UST, RS1, CACHD1, LRMDA, OR2M5, RYR2, MSANTD3-TMEFF1, DLGAP1, OR10A5, LMX1A, RAPGEF5, GORAB, ATM, DPT, STAB2, AFF3, USP17L7, CHD6, ZNF277, H4C8, FSIP1, TMEM167B, SLC14A1, ANXA3, MCF2L2, VWA2, GRIK1, CLUL1, HECTD3, FGGY, TMEM200A, JAK1, SULF1, OSBPL6, RNF144B, C6, E2F7, IL15, HEY1, AIG1, NDEL1, OOSP1, GATA3, OR6T1, PAPPA, OLIG3, PRMT6, ENOX2, ZNF462, AASS, TEC, OR2AK2, PPM1H, STXBP4, ANKRD44, BMX, XYLT1, RASGRF2, CLTRN, SSPN, ABI3BP, CAB39L, TENM1, GPC6, SERPINE2, KLF12, MINAR2, CRB1, WDR59, OXCT1, MUSK, OR2AG2, FASTKD3, OSBPL1A, DNAH8, TLE4, ENPP5, CD6, BCAP29, PGM1, NPAS3, GPC3, HOXC12, GNS, OR2M2, SDCCAG8, INPP4B, GPR34, PLXNC1, PUM3, IQGAP2, EXT1, IGSF1, CATSPERT, MAML3, CD109, FBP1, SMARCA1, SPC25, APBB2, MAN2A1, PPFIBP1, DCHS2, DCDC1, EMCN, MYBPC1, PACRG, PKP4, SCAI, FOXO1, SPMIP2, ZFP64, PIR, ROBO3, ARHGAP10, SLX4IP, FKBP14, ATRNL1, ZNF521, BTN3A2, GABRB2, CERS6, AOPEP, RBM24, LYZL1, GPR119, MOB3C, IMPACT, MFHAS1, PALLD, KCNA1, HS3ST1, NELL1, C1QTNF7, ZBTB16, HENMT1, TAFA2, PRSS1, HS2ST1, EPB41L2, L3MBTL3, USP17L2, MAOA, NEK11, DROSHA, ETV6, SIGLEC15, POFUT3, LPP, TPRKB, EGLN3, PGM5, TAB2, MAP2K5, STMND1, MRGPRX2, MAP3K7CL, CNTN3, ALMS1, TBCK, SNAP25, ASAH2, MMP3, BTN3A3, KIZ, GPRASP3, PCDH19, CRIM1, TIPARP, FOXB2, TRIM58, EFNA5, SMYD3, SLC47A1, PRKCH, SOD1, DEPTOR, WDR47, ATP13A4, STK33, SLC39A12, OR2W3, TRIM44, COL4A6, MREG, GNG2, ENOX1, OR13C4, UBE2E2, CELF2, MEP1B, PSAT1, FATE1, TMEM132A, ENPEP, MECOM, ZP4, CAVIN4, ATP7B, RHBDD1, ANKRD6, SPIRE1, MEI4, SOX5, RNF150, NR2E1, OR5M8, KLF7, CNKSR3, OR4D9, INSYN2A, AFAP1L2, UNC5C, BCAS2, GCNT4, CCDC70, ELAVL4, ONECUT1, H1-3, OR2D2, GRIA3, WNT2, PHACTR1, SMARCAL1, GPRASP1, EPHA4, LDLRAD3, PTPN3, MLLT3, C5orf63, PTH2R, SCN3A, BMP4, MITF, EBLN1, GPC5, FLRT2, DDI1, HECW2, PRKCB, IMPG2, GCNT1, IFT70A, CYYR1, ALG14, BLID, ANKH, MMP1, GRPR, TRAF3IP2, DPYSL3, DGUOK, PECR, PLPP1, NEUROD1, TBC1D4, KCTD8, VCX2, TMPO, OR13C8, TNFRSF11B, RBFOX2, KCTD1, DDX53, MAML2, PGPEP1L, CADPS2, MAP7, APOL3, MYO1E, RRH, FAM168A, TNIK, HIVEP3, RFPL4B, ARHGEF3, SMAGP, ST6GALNAC3, PWWP3B, FNIP2, BACH2, CPVL, CNTN4, PRCP, ZFAND5, KCNJ2, PLEKHB1, FZD7, LMNTD1, CLCA2, ST7, OXR1, PPDPFL, OR2D3, H3C6, LYPD6, OR5M3, BTN3A1, GLRB, COL14A1, DENND2C, LDOC1, LIN54, TMEM117, UCHL1, ADGRF1, NIBAN1, RAPGEF1, ZNF827, LRBA, TMEM161B, FAM181B, C4orf51, SVEP1, MTREX, MGAT5, TTC39C, LRAT, FREM1, TANK, ETNPPL, DOCK10, VAX1, TMEM128, CLCA1, SETSIP, RYBP, BAMBI, RUNX1, AKT3, SLCO3A1, PLXDC2, NXPH2, CPB1, IGF1R, GZMK, DIAPH2, FA2H, PROM1, CMSS1, FEZF1, OR2L5, CDK14, CSRP2, LOC100533997, PDE10A, ITGA9, GLYATL2, AASDH, HEPN1, H4C6, MLIP, CREB5, PITX2, RASSF3, GPR75-ASB3, NAV1, PRXL2C, SLC1A3, NPR3, POU6F1, STXBP6, NFIB, RCAN2, SLC44A1, KCNJ15, CTXN3, SYNPO2, FRMPD4, DLX6, DAOA, MYOZ2, ABCA8, FGF20, GAB2, RARS1, TAF13, CEP85L, STEAP1B, MMP7, ARHGAP6, FAM3D, NPNT, CHCHD3, NRXN3, APBA1, HAS2, SOX2, OCSTAMP, HOXC10, PON1, ITPR2, CRACD, ALKBH1, TAFA1, PAG1, LRCH1, SYT16, NUDT16, GNA12, ABCA1, PSD3, CNMD, DSG1, H3C8, SAMD5, SAMD12, ZNF510, ID4, SLC24A3, H3C7, ARHGAP28, PITPNM2, PCDH8, DUSP16, NDNF, C9orf72, MPPED2, DLEU7, TMEFF2, SH3GL2, MSRB3, DSG2, EFHC1, UCP1, HMCN1, ZNRF3, PTPRZ1, DCDC2, MEIS1, LAPTM4B, SLC26A4, ADGRA3, DNM3, HAND2, TRIM32, DCLK2, TTC28
Column: pone.0173723.s008.xlsx-A_genes_in_dLOCKs-AML_A_CD34__alpha0dot05
Caption: Table A in **S7 Table**  Gene sets.This file contains ten tables labeled A–D.(XLSX)  Click here for additional data file

Paper: PMC5354391 (part 13 of 19)
